Source: Rummagene, which extracts columns of genes from supplementary tables. Genes are given as human symbols even where the study used another organism, and not in the table's order.

Genes (10): CST9, CST2, CST7, CST8, CST3, CST4, CST11, CST1, CST6, CST5
Column: v1.xml-Table_1-Unnamed_0; v1.xml-Table_3-Unnamed_0

Paper: PMC3079254
